Paper: PMC12487423
Source: Rummagene, which extracts columns of genes from supplementary tables. Genes are given as human symbols even where the study used another organism, and not in the table's order.

Column: 13046_2025_Article_3532.nxml-Table_3-Patient
Genes (5): ASPN, CTDSP2, FRZB, GDF5, MATN3
